Paper: PMC5620194
Gene lists read by software from the paper's tables and supplementary files (Rummagene). Names were converted to human gene symbols, whatever the organism studied; row order is not kept.

Column: oncotarget-08-67567.nxml--Gene_name
Caption: was used as a house-keeping gene. For detailed information about all primers see Table **4**  quantitative RT-PCR primersCPERPLP0SLC2A1 (GLUT1)SLC2A3 (GLUT3)SLC16A1 (MCT1)SLC16A3 (MCT4)ALDOCHKIIPFKPPFKMLDHALDHBPGDTALDO1TKT
Genes (11): ALDOC, CPE, HK2, LDHA, LDHB, PFKM, PFKP, PGD, RPLP0, TALDO1, TKT

Column: oncotarget-08-67567-s002.xlsx-Supplementary_table_1_-_Supplem-Unnamed_20
Caption: LNT229 Neo cells (Table 1; the unprocessed list of detected proteins is available in **Supplementary Table 1**)
Genes (606): AAK1, ABCF1, ACIN1, ACTN3, ADD1, ADD3, AFAP1, AFF4, AHNAK, AKAP12, AKAP8L, AKT1S1, ALKBH5, ANKRD11, ANKRD17, ANP32B, AP3B1, AP3D1, API5, ARFGEF2, ARHGAP12, ARHGAP5, ARHGEF11, ARHGEF2, ARID1A, ARID4B, ARL6IP4, ARPC1B, ASAP1, ATF2, ATP2B1, ATRX, ATXN2, BAG3, BAZ1B, BCL10, BCL2L13, BCL7C, BCL9, BCL9L, BCLAF1, BIN1, BLOC1S3, BMI1, BOD1L1, BRAF, BRD2, BUD13, C1orf35, C9orf78, CADM1, CALD1, CAMSAP2, CANX, CAP1, CARHSP1, CASC3, CAV1, CAVIN1, CBX1, CBX3, CBX8, CCDC6, CCDC82, CCDC86, CCDC9B, CCNK, CCNL1, CCNY, CD276, CD2BP2, CDC42BPB, CDC42EP4, CDK12, CDK13, CEP131, CEP170, CEP350, CEP43, CEP95, CFL1, CHAF1B, CHAMP1, CHD3, CIC, CIRBP, CLASP1, CNOT12, CNOT4, COBLL1, CPD, CSTF2T, CSTF3, CTDP1, CTNND1, CTPS1, CTR9, CTTN, CWC22, CWC25, CYP3A4, DAP, DBN1, DDB2, DDX21, DDX23, DDX24, DDX51, DDX54, DENR, DHX16, DHX34, DIDO1, DKC1, DNAJC1, DNAJC17, DNAJC2, DNAJC5, DNMT3A, DNTTIP2, DOCK7, DPM1, DPYSL2, DSTN, DTD1, DUT, DVL2, DYNC1LI1, DYNC1LI2, EAF1, EAPP, EDC3, EDC4, EEF1D, EEF2, EHBP1, EIF2A, EIF2S2, EIF3B, EIF4B, EIF4ENIF1, EIF4G1, EIF5B, ELOA, ENSA, EPB41L2, EPN2, EPRS1, EPS15L1, EPS8, EPX, ERC1, ESYT2, ETV6, EXOC1, FAM169A, FAM174C, FAM234A, FAM234B, FCHO2, FIP1L1, FKBP15, FKBP5, FNBP1, FNBP4, FOXK1, FTSJ3, FUNDC2, FXR2, GAPVD1, GAS7, GATAD2B, GBF1, GIT1, GNL1, GOLM1, GOLM2, GORASP2, GPATCH1, GPATCH4, GPATCH8, GPHN, GTF2F1, GTF2F2, GTF3C1, GTSE1, H1-10, H1-2, H1-3, H1-4, H1-5, H2AX, HABP4, HDAC7, HDGF, HDGFL2, HIRIP3, HLA-A, HLTF, HMGA1, HMGN1, HMGN3, HNRNPA1, HNRNPA2B1, HNRNPA3, HNRNPC, HNRNPD, HNRNPU, HSP90AA1, HSPB1, HSPH1, HTATSF1, HTT, IFI16, IFT88, IGF2BP3, ILF3, INPP5F, INTS12, IRF2BP1, IRF2BP2, IWS1, JPH1, KAT7, KHDRBS1, KIAA1143, KIF13B, KIF15, KLC1, KLC2, KNOP1, LARP1, LARP4B, LARP6, LARP7, LAS1L, LBR, LEMD2, LEMD3, LEO1, LIG1, LIMA1, LIMCH1, LMNA, LMNB1, LMNB2, LMO7, LRRFIP1, LRRFIP2, LSM14A, LUC7L3, LUZP1, MAGED2, MAP1B, MAP2, MAP3K2, MAP3K20, MAP4, MAP4K4, MAP7D1, MAPT, MARCKS, MARCKSL1, MATR3, MAX, MCM2, MCM3, MCM4, MDC1, MDN1, MED1, MEPCE, MFAP1, MIA3, MICAL3, MICALL1, MKI67, MLH3, MON1B, MORC2, MPHOSPH10, MPHOSPH8, MRGBP, MSH6, MTDH, MTFR1L, MUS81, MYBBP1A, MYEF2, MYH10, MYH9, MYO18A, MYO9B, NAA10, NAB2, NAGK, NCAPH2, NCBP1, NCOA7, NCOR2, NDRG1, NDRG3, NEDD4L, NELFE, NES, NFIB, NFIC, NIBAN2, NMD3, NOC2L, NOL8, NOLC1, NOP14, NOP2, NOP56, NOP58, NPM1, NRBP1, NSD1, NSUN2, NUCB1, NUCKS1, NUCLEOLIN, NUFIP2, NUMA1, NUP214, NUP98, OGFR, OSBP, OTUD4, OTUD7B, PABIR1, PABIR2, PACS1, PAK2, PALLD, PALM2AKAP2, PARN, PARVA, PAXBP1, PBRM1, PCDH1, PCF11, PCIF1, PCM1, PDLIM4, PDS5A, PDS5B, PEA15, PEAK1, PGRMC1, PGRMC2, PHACTR4, PHF14, PHIP, PHLDB1, PHRF1, PI4K2A, PKN1, PKP4, PLA2G4A, PLEC, PLEKHA5, PML, PNN, POLR1F, PPAN, PPFIBP1, PPHLN1, PPIG, PPP1R12A, PPP1R3D, PPP1R7, PPP2R5E, PRCC, PRDM2, PRKAA1, PRKAR2A, PRKAR2B, PRKCD, PRKD1, PRP4K, PRPF3, PRPF38B, PRPF40A, PRR12, PRRC2A, PRRC2C, PSIP1, PSMA3, PSMD2, PTBP1, PTMS, PTPN12, PTPN14, PURB, PXN, R3HDM2, RAB8A, RABEP1, RABL6, RAD23B, RALBP1, RALGAPA1, RANBP10, RANBP2, RASAL2, RBM10, RBM15, RBM17, RBM25, RBM26, RBM33, RBM39, RBM5, RBM6, RBMX2, RETREG2, RETREG3, REV3L, RFC1, RFX5, RIF1, RNF113A, RNF20, RNPEP, RNPS1, RPL13, RPL37, RPRD2, RPS6, RPS6KC1, RPTOR, RRBP1, RSF1, RSL1D1, RSRC2, RTN4, RUNX1, RYBP, SAFB, SCAF1, SCAF11, SCAF8, SDE2, SENP7, SERP1, SETD2, SF1, SF3B1, SF3B2, SFSWAP, SGTA, SH3KBP1, SH3PXD2A, SIPA1, SIRT1, SLC20A2, SLC26A2, SLC39A7, SLC4A7, SLK, SLTM, SMARCA4, SMARCAD1, SMARCC1, SMARCC2, SMC3, SMG1, SNIP1, SNRNP27, SNW1, SON, SORBS2, SORCS2, SOX10, SOX6, SP100, SPAG9, SPATS2L, SPEN, SPINDOC, SPIRE1, SPRY3, SPTBN1, SQSTM1, SRPK2, SRRM1, SRRM2, SRRT, SRSF1, SRSF11, SRSF4, SRSF6, SRSF7, SRSF9, SSB, SSR1, STIM1, STK10, STMN1, STUB1, STX4, SUDS3, SUMO1, SUPT6H, SVIL, SYNM, SYT2, SZRD1, TACC2, TAF2, TAF9B, TAGLN2, TBC1D10B, TBC1D4, TBX2, TCEA1, TCOF1, TGOLN2, THOC2, THRAP3, THUMPD1, TIMM13, TJAP1, TJP1, TJP2, TLE4, TMEM109, TMEM181, TMEM87B, TMPO, TMX1, TNIK, TNIP1, TNRC18, TNS3, TOE1, TOP2A, TOP2B, TOR1AIP1, TP53BP1, TP53BP2, TPD52, TPD52L2, TPPP, TRA2B, TRAPPC14, TRIM2, TRIM28, TRIM3, TRIP12, TSLIG2, U2AF2, U2SURP, UBA1, UBAP2L, UCK2, UFL1, UPF1, USP20, USP24, USP29, USP8, UTP14A, UTP18, UTP20, VGLL4, VIM, VPS4A, VPS4B, WAC, WAPL, WBP4, WDR20, WDR43, WDR44, WDR74, WIZ, WNK1, WTAP, XRCC1, XRN2, YAP1, YBX1, YTHDC1, ZBTB7A, ZC3H11A, ZC3H13, ZC3H14, ZC3H18, ZC3H4, ZC3HC1, ZCCHC8, ZCRB1, ZFHX3, ZFP91, ZMYM4, ZMYND8, ZNF223, ZNF326, ZNF521, ZNF532, ZNF609, ZNF638, ZRANB2
